Paper: PMC10140513
Source: Rummagene, which extracts columns of genes from supplementary tables. Genes are given as human symbols even where the study used another organism, and not in the table's order.

Column: Table_1.docx-2-A2M
Caption: 5 IDDs and 5 control samples (details for the GEO datasets are shown in **Supplementary Table S1**)  Click here for additional data file
Genes (10): ABCB8 ABCA6 PRXL2C ABHD14B ABCG2 ABRACL ABI3 ABCD2 AARSD1 ABHD2

Column: Table_1.docx-2-A2ML1
Caption: 5 IDDs and 5 control samples (details for the GEO datasets are shown in **Supplementary Table S1**)  Click here for additional data file
Genes (10): ABT1 ABI3BP ABCB9 ABHD15 ABCD3 AAGAB ABCG4 ABHD3 AASDH ABCA7

Column: Table_1.docx-2-A3GALT2
Caption: 5 IDDs and 5 control samples (details for the GEO datasets are shown in **Supplementary Table S1**)  Click here for additional data file
Genes (11): ABHD10 ABHD4 AAK1 ABL1 ABCC1 ABCA8 ABCD4 AASDHPPT ABTB1 ABCA1 ABHD16A

Column: Table_1.docx-2-A4GALT
Caption: 5 IDDs and 5 control samples (details for the GEO datasets are shown in **Supplementary Table S1**)  Click here for additional data file
Genes (11): AAMDC ABHD5 ABCC10 ABL2 ABHD16B ABCA10 ABCE1 AASS ABHD11 ABTB2 ABCA9

Column: Table_1.docx-2-A4GNT
Caption: 5 IDDs and 5 control samples (details for the GEO datasets are shown in **Supplementary Table S1**)  Click here for additional data file
Genes (10): ABCC4 ABHD12 ABLIM1 ABHD17A ABCB10 AAMP ABHD6 AATF ABCF1 ABCA13

Column: Table_1.docx-2-AAAS
Caption: 5 IDDs and 5 control samples (details for the GEO datasets are shown in **Supplementary Table S1**)  Click here for additional data file
Genes (10): ABCA2 PVALEF AAR2 ABHD17B ABLIM3 ABHD8 ABCB5 ABCF2 ABCC5 ABHD13

Column: Table_1.docx-2-AACS
Caption: 5 IDDs and 5 control samples (details for the GEO datasets are shown in **Supplementary Table S1**)  Click here for additional data file
Genes (10): ABHD17C ABCF3 ABCC9 ABHD14A ABCB6 ABAT ABCA4 ABO AARS1 ABI1

Column: Table_1.docx-2-AADAT
Caption: 5 IDDs and 5 control samples (details for the GEO datasets are shown in **Supplementary Table S1**)  Click here for additional data file
Genes (9): AARS2 ABR ABCA5 ABCB7 ABI2 ABHD14A-ACY1 ABCG1 ABHD18 ABCD1
